Paper: PMC7486929
Gene lists read by software from the paper's tables and supplementary files (Rummagene). Names were converted to human gene symbols, whatever the organism studied; row order is not kept.

Column: 42003_2020_1230_MOESM3_ESM.xlsx-Data_9-Supplementary_Data_9_The_marker_genes_of_immune_signatures_proliferation_and_tumor_stemness
Caption: Supplementary Data
Genes (10): BACH2 BANK1 BLK BTLA CD79A CD79B FCRL1 FCRL3 HVCN1 RALGPS2

Column: 42003_2020_1230_MOESM3_ESM.xlsx-Data_9-Unnamed_1
Caption: Supplementary Data
Genes (6): CTLA4 FOXP3 GPR15 IL32 IL4 IL5

Column: 42003_2020_1230_MOESM3_ESM.xlsx-Data_9-Unnamed_2
Caption: Supplementary Data
Genes (12): CD2 CD247 CD28 CD3D CD3E CD3G CD8A ICAM1 ITGAL ITGB2 PTPRC THY1

Column: 42003_2020_1230_MOESM3_ESM.xlsx-Data_9-Unnamed_3
Caption: Supplementary Data
Genes (20): HFE HLA-A HLA-B HLA-C HLA-DMA HLA-DMB HLA-DOA HLA-DOB HLA-DPA1 HLA-DPB1 HLA-DQA1 HLA-DQA2 HLA-DQB1 HLA-DQB2 HLA-DRA HLA-DRB1 HLA-DRB5 HLA-E HLA-F HLA-G

Column: 42003_2020_1230_MOESM3_ESM.xlsx-Data_9-Unnamed_4
Caption: Supplementary Data
Genes (14): AHR DDX4 GPR146 IFIT1 IFIT2 IFIT3 IFNA1 IRF7 ISG20 MX1 MX2 RSAD2 SELP TNFSF10

Column: 42003_2020_1230_MOESM3_ESM.xlsx-Data_9-Unnamed_5
Caption: Supplementary Data
Genes (118): ACAP1 ARHGAP15 ARHGAP25 ARHGAP30 ARHGAP9 CCL5 CCR2 CCR7 CD2 CD247 CD27 CD28 CD38 CD3D CD3E CD3G CD40 CD48 CD52 CD53 CD6 CD79A CD86 CD8A CFH CFHR1 CLEC2D CORO1A CSF2RB CST7 CYBB DOCK11 DOCK2 DOK2 EVI2B F5 FCRL3 FCRL5 FYB1 GIMAP4 GIMAP5 GIMAP6 GIMAP7 GLYR1 GPR171 GPR18 GPSM3 GZMK HCLS1 HCST ICOS IFFO1 IKZF1 IL10RA IL16 IL2RB IL2RG IL7R INPP5D IRF4 ITGA4 ITK ITM2C KLHL6 KLRD1 KLRK1 LAT LAX1 LCK LCP2 LILRB1 LPXN LY9 MAL MFNG MPEG1 MS4A1 MS4A6A NCF4 NCKAP1L NLRC3 P2RY8 PAG1 PARVG PAX5 PIK3CD PLAC8 PLEK PRKCB PRKCQ PTPRC PTPRCAP PVRIG RIPOR2 SASH3 SELL SELPLG SEPTIN6 SH2D1A SIRPG SIT1 SLAMF1 SLAMF6 SPNS1 STAT4 STK10 TARP TBC1D10C TBX21 TCL1A THEMIS2 TIGIT TNFRSF4 TRAF3IP3 TRAT1 VAMP5 XCL1 XCL2

Column: 42003_2020_1230_MOESM3_ESM.xlsx-Data_9-Unnamed_6
Caption: Supplementary Data
Genes (7): CCNB1 CDC20 CDK1 CDKN3 MAD2L1 PRC1 RRM2

Column: 42003_2020_1230_MOESM3_ESM.xlsx-Data_9-Unnamed_7
Caption: Supplementary Data
Genes (107): ACTRT3 ADH5 ALX1 APLP1 ARMC9 ARMCX2 ASCC3 ATP11C BBS9 BCKDHB BMPR1A BOD1 C14orf119 CCL26 CDC123 CDH6 CENPH CENPI CPSF3 DACT1 DCUN1D5 DDX1 DHX15 DIAPH3 DIMT1 DLGAP5 DNMT3B DPH3 DTD1 EIF2AK4 EIF2B3 ERCC2 FANCB FGF2 FST FZD2 GBE1 GDF3 GNL2 GPR176 GPX8 HAS2 HAT1 HAUS1 HAUS6 HDAC2 HDX HESX1 HMGA2 HTR7 IARS1 ICMT IGF2BP1 INHBE IPO5 KIF20A KIF7 LIN28B MED20 MIS18A MMADHC MRPL3 MSH6 MTHFD1L MTHFD2 MTREX MYCN NMNAT2 NREP ORC1 OSTC PAICS PDHB PFAS PLAA PLRG1 RAB3B RAD1 RARS1 RARS2 RIOK2 ROR1 RPF2 RRAS2 RTRAF SAMM50 SEC11A SIRAL1 SLC24A1 SLC25A3 SNRPD3 SNX8 SOHLH2 TBC1D16 TBCE TET1 TEX10 TM2D2 TRIM24 TRNT1 TRPC4 UBE2K UGGT2 UTP6 XPOT XRCC5 XXYLT1
